Paper: PMC7990399
Gene lists read by software from the paper's tables and supplementary files (Rummagene). Names were converted to human gene symbols, whatever the organism studied; row order is not kept.

Column: jpd-11-jpd202302.nxml--Genes
Caption: and strategies for PSP studies. Subsequent GWAS consisting of European cohorts identified additional variants (**Table 5**)  Risk loci identified through GWASMAPTSTX6EIF2AK3MOBPDUSP10SLCO1A2RUNX2
Genes (8): C9orf72, DCTN1, GRN, BSN, PRKN, NPC1, TARDBP, TBK1

Column: jpd-11-jpd202302.nxml--Nearest_gene
Caption: and strategies for PSP studies. Subsequent GWAS consisting of European cohorts identified additional variants (**Table 5**)  Risk loci identified through GWASMAPTSTX6EIF2AK3MOBPDUSP10SLCO1A2RUNX2
Genes (7): MOBP, RUNX2, EIF2AK3, MAPT, STX6, DUSP10, SLCO1A2
